Paper: PMC3670738
Gene lists read by software from the paper's tables and supplementary files (Rummagene). Names were converted to human gene symbols, whatever the organism studied; row order is not kept.

Column: supp_mst022_SupplementaryTables_1_and_2.xls-Table_S1-Unnamed_5
Caption: Supplementary Data
Genes (71): TRIP12, MARCHF6, UBE2M, ELOC, USP30, USP19, USP34, FBXL13, FBXW7, NFX1, RNF7, USP14, UBA2, UBA3, LTN1, COPS5, HECTD2, PEX10, PIAS2, PEX12, UBE3B, VPS8, PSMD14, RAD18, WDR24, RNF113B, HUWE1, RNF144B, CPSF1, UBA7, RNF10, SF3B3, UCHL3, ANAPC11, UBE2A, UBR3, YOD1, CUL7, UBE2U, PRPF8, USP10, TSG101, UBE2V2, RMND5B, UBE2L6, UBE2H, SKP1, PSMD7, UBE4B, ABTB1, UBE2G2, HLTF, CNOT4, ZNF598, USP44, UBE2I, UBE2J1, USP42, USP25, USP5, BRAP, OTUD6A, RNF20, RBBP6, UBE2R2, UBE2T, PRPF19, WWP2, UBE2K, USP39, MNAT1

Column: supp_mst022_SupplementaryTables_1_and_2.xls-Table_S1-Unnamed_6
Caption: Supplementary Data
Genes (70): UBE2T, UBA2, ELOC, WWP2, UBE2K, UBA3, MNAT1, ANAPC11, PRPF8, RMND5B, UBE2I, UBE3B, WDR24, PSMD7, USP39, OTUD6A, UCHL3, ZNF598, NFX1, PRPF19, VPS8, USP42, CPSF1, HUWE1, USP34, USP5, HECTD2, BRAP, SKP1, CUL7, COPS5, RNF20, UBA7, UBE2H, RNF7, RBBP6, RNF113B, TSG101, FBXW7, UBE2V2, FBXL13, HLTF, UBE4B, UBE2M, LTN1, SF3B3, USP14, RNF144B, UBE2U, YOD1, UBE2J1, PEX12, UBR3, USP25, PSMD14, PEX10, UBE2A, ABTB1, UBE2R2, PIAS2, RAD18, UBE2L6, CNOT4, USP10, TRIP12, USP44, USP19, USP30, UBE2G2, RNF10
